Paper: PMC7746835 (part 3 of 4)
Gene lists read by software from the paper's tables and supplementary files (Rummagene). Names were converted to human gene symbols, whatever the organism studied; row order is not kept.

Column: DataSheet_3.xlsx-Table_S4-Supplementary_Table_S4_The_result_of_differential_expression_analysis
Caption: above metabolic genes had significant risks on survival of patients in training set ( **Table S1**)  Click here for additional data file
Genes (1828): RASD2, FGR, PTGDS, DAAM2, SESN1, OLFM1, IGFBP6, DACT3, FBLN5, CRABP2, CPVL, YAE1, GEM, RNF43, SLC49A3, HTRA3, LRRC25, RCOR2, CALHM6, IL10RA, TRPS1, TRNP1, MYO1F, FCGR3A, LMOD1, KYNU, CAVIN3, ADAM8, LYPD5, SLA2, EVC2, GAS2L1, FREM1, ARHGEF6, ERN2, HTRA1, FSTL3, TREM2, C17orf107, KLF9, TCF4, SRGN, TAMALIN, TG, ADGRD1, ZNF345, PARD6G, CACNA1C, KRT17, GJA4, SDS, FAS, PTPRD, EML1, RGL3, DIPK1B, SH3BP5, LAG3, HAVCR2, HLA-F, IL1R2, DNAJC15, HDAC9, PLPPR4, AKAP13, HSPB7, SFRP4, TNFSF9, ARID3A, TYROBP, ARSJ, FAM234B, IL2RB, ELFN1, MYADM, CAB39L, CHD3, CAV2, CTSK, VSTM5, GYPC, FIBIN, MELTF, ADCY4, CALHM5, KIAA1614, NTN1, COL9A3, ENG, ANK1, MEIS2, NKD1, FBXO17, ADAM33, C1QTNF6, PI3, DPYD, ADCY7, KCND1, VAT1, STX19, CDH17, GNLY, APCDD1, LRRN4CL, CD300C, ZNF618, UCHL1, AXIN2, AOAH, MX2, GPX3, CPNE7, TXNDC9, CDCA7, SRPK1, WARS1, SLFN13, SIGLEC10, YPEL3, KCTD15, FST, PTPRC, SNTB1, SEMA6B, IRF7, ACTA2, UNC5B, NFKB2, AFAP1L1, C1QA, RBP5, CFD, C3orf70, CD24, FITM2, MFAP4, GRIP2, SGCE, PCDH7, ENO2, COXFA4L2, IFIT3, ABHD4, ERG, GGH, PLXND1, JADE3, CD247, MAP1B, COL3A1, FSCN1, MLPH, SYNE1, ARHGAP22, COPZ2, TBXA2R, REPS2, TMEM140, HCLS1, DDC, C1QB, PLEKHN1, TAL1, CXCL12, MMP19, GPR160, FHDC1, CXCL11, ISLR, TGFB3, B3GNT4, ADGRG6, BMERB1, MYB, SHH, CD55, FECH, KCNMA1, CD209, NDUFAF2, MDGA1, ARHGAP25, SLFN5, ST8SIA4, SCG5, POU2F2, CFTR, DCAF13, SYTL1, TRIL, SDC2, FCGBP, TRERF1, CSF2RB, SRPX, DZIP1L, PIBF1, TNFRSF13C, SYNPO2, PTP4A3, AKAP12, C3AR1, HMCN1, RBMS3, COL8A1, TMEM86A, HIC1, PRAP1, TRPV4, RARRES1, POFUT4, FAM114A1, SLC1A1, VSTM4, AKR1B1, SPI1, NXN, SERPINE1, FRMD1, PDE1B, AIF1L, PLA2G7, RAMP1, APOBEC3F, ITGA11, H2AJ, ANO9, RAC2, SLC6A8, DHX58, RNF125, CAMKMT, XAF1, GSDME, ADAMTS2, LZTS1, MDFI, SLC29A4, DLC1, FOXC1, SCARF2, IL18BP, RAB6B, SLA, COL15A1, FAM3D, BAG2, CMTM3, MS4A4A, CXCL9, SERTAD4, CCR1, PTGER2, CCN1, BICC1, MAP7D1, CDKN2A, ACHE, APLP1, GMPR, S100A9, IHH, G0S2, KLHDC8B, ASPHD2, ADAMTS4, TMEM236, MPP7, PODXL, VPS35L, CD82, AGMAT, NLRC5, METRN, ITPRIP, FN1, IFT74, DOCK4, SP140, SH2B3, IL33, RTL5, DOCK10, MS4A7, C1R, FYN, GJA1, PDGFC, CNTN4, DLL1, RASAL1, CXCL14, POU2AF1, JAK3, EFEMP1, EFS, TMC8, KIAA0513, IGFBP7, HPSE, GPR68, TENT5A, SSC5D, NDFIP2, OAS2, TSPAN4, RGMA, UBE2L6, CLDN1, SLC43A3, AHNAK2, XKRX, DGKA, TRABD2A, KATNAL2, FOXA1, ZNF532, PALLD, ROBO3, IFI44, PNPLA7, RHOH, JAML, CHST2, AMACR, FZD2, COL8A2, ENGASE, ECM1, CLEC2D, SPP1, LYVE1, FERMT1, LAMA1, KCNK6, SYNE4, WDR81, PLAC8, CLEC7A, LRRC32, MGAT3, POLR2A, ID1, COL13A1, MFNG, SAMD9, MUC4, ADGRB2, SAMSN1, TFCP2L1, HLX, NXPH4, TOMM34, SLC4A3, LIX1L, C1S, COL5A2, ITGB2, CARD6, PLA2G4A, IL1RN, GNG2, TWIST1, STON1, ANPEP, COL16A1, ANKRD40CL, ECSCR, QKI, SLC2A5, CLDN5, ISG20, SLC16A3, S100B, FLII, LCP2, CALHM2, ASCL2, PNPLA4, ADAM12, TUBB6, SHANK3, PCED1B, EPB41L3, DAPP1, SLC22A3, ACTG2, PRSS12, GAS1, COL7A1, TXNIP, MFAP3L, GPR161, PXMP4, APBB1, LMO2, MRGPRF, SCARF1, ANKRD65, SEPTIN1, VCAN, ZBTB46, DDX60, OR2I1, MEI1, ADGRA2, AREG, ST3GAL6, FLVCR2, ATP6V1C2, EHD2, IYD, FPR1, THBS2, NR4A3, CNN1, CD177, FOXD2, HSPH1, DNAAF9, GTF3A, VAV1, TLDC2, MPP1, RRAD, APOL3, SLC16A2, TRIM22, CDX2, MEX3B, SLC26A3, CHST11, C4BPB, TMEM200B, TNXB, ZFPM1, UCHL3, MYL9, EVA1B, CSF3R, PDE4B, LBH, STING1, C5AR2, BHLHE41, MATK, CA2, ZNF135, MX1, ARHGEF15, FEZ1, CSMD2, FABP1, GIMAP8, WNT9A, SH2D3C, NEBL, CD300LF, FES, RAB31, DACH1, FLNA, TCEAL3, NSG1, SIRPB2, S1PR4, LTK, SYNM, PCDHGB7, RAB38, FCER1G, LINGO1, ARHGAP15, MEP1A, MMP14, CDK14, AQP9, GGTA1, RUNX2, VASH1, SPECC1, MMP2, PRKAR2B, PMP22, ITGB3, ST6GAL1, CRISPLD2, PTGER3, SOCS3, GLT8D2, RNF157, ANKRD6, SLC3A1, NCKAP1L, C19orf38, SPOCD1, VWF, HHIPL1, TSPAN11, GIMAP4, JPH2, ADAMTS1, FMNL3, AHDC1, TBC1D10C, C14orf132, ROR2, BMP8A, PHACTR1, FLRT2, TNFSF13, WWTR1, FSD1L, USHBP1, TENT5C, ZAP70, JAM3, CD28, SELL, ASAP3, PTPN7, PDLIM7, DES, MEX3A, A2M, RCSD1, FLNC, GSPT2, ARHGEF25, PRF1, CRIP1, CCR5, PPM1N, RASAL3, CLIC2, PRELP, TMEM150C, TPST1, F13A1, BTK, KCNN3, PLAGL2, GMFG, MEIS1, N4BP3, FAR2, ARHGEF4, PCMTD2, CDYL2, SPARC, RNF144A, CCL22, EPDR1, NRGN, ZNF671, SAA1, IL6R, TACSTD2, GIMAP7, PLAAT4, RAP1GAP, FAM107A, ZBTB10, CLMP, LAMA2, LATS2, VAV3, MRC1, UBAP1L, MYH11, CD163L1, DRC3, HYAL1, RTN2, TPBG, CD163, HSPE1, ADAMDEC1, COL5A1, PIK3R6, CA9, FLRT3, PRLR, MEST, PAMR1, VIM, COX7A1, LRP4, UBASH3B, CIBAR1, RUBCNL, GPSM1, PTPRM, MAP3K12, MFAP2, RAB7B, TDO2, AGPAT4, MYOM1, SERPINB9, TMEM92, DCLK2, ANO1, HSPB6, KIFC3, BMP6, ITGB7, PLA2G2A, RPL39, PTPN13, SLC12A4, APBA2, SYNE3, SEMA3G, DUSP1, C1QC, SLC2A3, RHOJ, VPS18, HVCN1, CERCAM, BCAT1, KHDRBS3, HHEX, LRRC19, PRR16, PRKCB, SHC2, LILRB1, GLIS3, BDKRB1, LOC400499, NFE2L3, CD34, COL11A1, PRDM16, PML, NR3C1, ADGRG3, DOC2B, SLC2A6, ADCY5, AKT3, AQP3, PLCL2, DNAAF11, EVC, NEURL1, MTCL1, FAM167B, PCDH12, GIPC2, CAVIN2, REC8, TRO, COL23A1, PFKP, TAGAP, ITGAL, A1CF, EMP3, OSR2, RBIS, ITGAX, TSPYL5, PFDN4, GPC1, SCD5, LAPTM5, FSTL1, MZT1, CCDC88A, PSTPIP1, CCDC80, HOPX, GPR132, LILRB3, LIMS2, C1orf54, CD4, PREX1, UNC13D, SHF, DTX1, DOK2, FCGR2A, ANGPTL2, LMCD1, IGFBP3, GPX2, EBF4, QPCT, FGF1, PLXDC2, RGS1, NCF2, KSR2, MUC5B, GNB3, RNF152, SFMBT2, APOBEC3D, NLRC3, ZNF304, EIF1AX, DZIP1, CARMIL2, RCN3, SGCD, CMKLR1, TLE2, CYCS, MLLT11, IFI16, SEMA4B, LILRB5, PARPBP, ITGA5, VASN, SYNGR1, SCN1B, DPM1, AXL, IL2RA, LYNX1, EVL, SYT11, KIF26B, SAMD9L, FARP1, VSIG4, THBD, PLCG2, TMEM204, MXRA7, ETV5, DNAJB5, CD53, GAB3, MID2, ACSL5, WTIP, RASGRP2, DPYSL3, ALDOB, VILL, NUFIP1, FAM167A, DEPP1, MAP3K6, HSPG2, MRAS, NUAK1, FAM110B, PRDM1, RPL36A, PHYH, CYBB, ARMCX2, RPS6KA2, STEAP4, SGK2, EHD3, RETREG1, FPR3, FRMD3, FGL2, RIMS3, BAHCC1, TMTC1, SLIT3, AMOTL1, PIEZO2, WAS, DACT1, GJA5, KLHL5, GIMAP6, SLC4A11, NAALADL2, SCIMP, CDC42EP2, MAPK12, ADAMTSL4, S1PR1, GPR34, LGALS2, ITK, SHROOM2, ARHGAP4, ANXA2R, SNAI2, CTSD, S1PR2, SYNDIG1, FLI1, TIMP1, RASSF5, MZB1, CYRIA, EVI2B, PTPRR, IKZF1, SDK1, NOTCH3, MGP, FOSB, GRAMD1B, RNF122, PHLDA3, MT2A, BATF, LAMB2, GABARAPL1, SPINK1, PLEKHO1, FFAR4, SOWAHA, BTN3A3, RASIP1, PLEK, MSC, MOGAT3, RASSF4, RHOF, GSN, PNMA1, DSE, B4GALNT1, CDKN2B, SRRM3, HSD17B14, LGALS1, OSMR, TNC, GCNT3, AHNAK, MXRA5, HMGB1, CD180, CLIC6, PODN, HOXB4, SLC19A3, OTULINL, CLYBL, SLC27A1, RNF207, CEBPA, DUSP4, ARHGAP9, BEX4, EGR3, RTN1, EGLN3, CREB3L1, MMRN2, CD79B, FBXL16, CLEC2B, NFIC, PLVAP, EREG, PDE5A, TENM4, LAIR1, THY1, CYBRD1, NRP2, TMEM273, CDR2L, ZNF331, AURKA, LRP10, BOC, UBE2E2, IL21R, USP18, PFKFB3, RASA3, HBB, FBXO32, ABI3BP, ROBO4, PLXDC1, HOXB2, SULF1, PLCH2, FRMD6, GZMA, APOL1, SGSM2, OLFML2B, HID1, CCL18, ADK, RILPL2, HOMER3, PROX1, EFNB3, PYROXD2, C5AR1, CD1D, SLC2A8, PROSER2, PXDN, TRPV2, ALOX5AP, CSF2RA, IFIT2, VAMP5, IL23A, DERL3, SRPX2, GBP4, ZNF529, PIAS3, LSP1, TUSC3, PTPN14, YJEFN3, GPRASP1, DNAH2, KIAA1755, ATP10A, OTUD6B, TACR2, IGSF9B, FGD2, QSOX1, FYB1, COL12A1, F2RL3, MICB, IMMP2L, CDC42EP1, FAM20A, POPDC2, GPSM2, HAPLN3, TMPRSS13, ANTXR1, DOCK2, RASL11A, APBB1IP, MYOM3, BLVRA, COL1A2, CD6, MYO1G, ABLIM3, FOXP3, WDR35, RASD1, CD52, TMEM229B, NPTXR, MAOB, ABAT, ZNF385A, TLR2, CCL20, NEK3, ADA2, SNPH, ZSWIM8, PHYHD1, PDLIM3, LTBP3, ARMC2, GNAL, RFLNB, PLAC9, C11orf96, RUNX3, RPS7, FNDC4, PRDX5, EIF4E3, ADAMTS14, PAPPA, EMILIN1, BATF3, CSRP2, MN1, SH3RF3, SIRPA, TRAF3IP3, CD40, NCOR2, GPR4, TOX, PCOLCE, RASL12, LPAR1, WIPF1, MSLN, TSC22D3, SLC15A3, TMCC2, STAB1, SLC9A9, CD7, ATP8B3, NRN1, PTGS2, MYEF2, STARD9, DISP2, IGFLR1, GLCE, STXBP1, P3H1, GNAI2, CD48, KCNK1, SIDT1, RAC3, PECAM1, EPHA4, SYT17, SPEG, CLU, VSIG10L, TPX2, CYP39A1, CPXM1, DMD, FAM110D, GFI1, MFGE8, PARVG, NARS2, LCP1, ARHGEF17, NR4A2, CPLX1, ALPL, ARHGAP10, KRT7, SLC24A3, ANGPTL4, EPOR, C16orf54, HAGHL, SLAMF8, MYO5A, MUC2, NID2, NLRP1, SRGAP2, MMP1, FOLR2, SERPINF1, FILIP1, CPT1C, STC1, CD36, POFUT1, LOXL4, ATP2A3, AOC3, SP6, RELL1, APOL4, NDN, LILRB4, HK3, GJB2, CDH5, FERMT2, HILPDA, CD248, ZNF737, PAQR5, AFAP1L2, BCL6B, DDX27, CD109, IL12RB1, TMEM68, DAPK1, LRRCC1, PGAP4, ADARB1, BCL2A1, TGFB1, SLC7A7, IRAG1, PTPRS, ACAP1, CORO1A, NLGN2, GCNT2, CBLN3, CDHR1, PPM1M, TMEM119, SPATA18, COL18A1, RUNX1T1, PTPRU, LTBP2, ZNF680, LY75, ZFP30, SDR42E1, PTGIR, ANKRD33B, SLC26A2, MOXD1, ABCA3, SPTLC3, GLIPR2, GLIS2, B3GALT5, TUBB2A, BGN, LCAT, TEK, TIMP2, ADGRF5, PITX2, DIPK2B, LOXL2, DMKN, PRMT3, LRRC8C, CYGB, KLHL6, EGFL7, RASGRP3, TANC2, MAMLD1, IKZF3, HSPB8, NUBPL, MT1X, SVEP1, DOCK8, TRPM6, C3, TNFRSF18, LUM, ANTXR2, DTX3, IFI30, MAN1C1, GPR183, ADGRL2, CCN4, CCDC170, SDK2, NUDT4, LIMD2, SCML1, LYPLA1, SYDE1, NLGN3, VCAM1, MDK, PRKD1, MYC, B3GNT9, SERPINA1, DDR2, ITGA7, CBX6, MC1R, ZEB1, ZSWIM3, ASPN, PPP1R3D, GUCY2C, TBC1D8, TMEM38B, AK9, FBN1, CCL4, TOP1MT, MXRA8, WASF1, UBE2C, ISG15, DCBLD2, POSTN, HIVEP3, SHE, QPRT, GPR173, SGK1, TCIRG1, GTF2F2, NKG7, ZNF467, LRRC15, CDKN1C, UBA7, RAB3B, CRB2, KCNJ8, OBSL1, ESAM, ARMH4, LHX6, FHL3, H3-3A, KCNE4, COBLL1, TMEM220, CMPK2, TNFSF4, SSBP2, LDLRAD2, ACRBP, EBI3, TNFSF12, PDPN, NXPE3, C12orf57, TCP11L2, CAVIN1, SPIRE1, SEMA5A, IL4I1, SPOCK1, MDFIC, SERPING1, LRRC37A3, CD84, ZNF154, IRAK3, C1orf162, IL16, IFI6, LIPF, GBP5, ADH6, RASSF2, LST1, LAMP3, FADS2, CRACD, CIITA, NR1I2, RARRES2, CD86, MRC2, IL1R1, RFC3, HUNK, ADAP2, COL14A1, GLI3, SQLE, SLC5A6, CRIP2, SCART1, EGR2, GAMT, MSRB3, ATP10B, MUC1, RAB26, TPM2, PTGIS, NEXN, TUBA1A, CD300A, PRKCH, BTNL9, LOXL3, APIP, CAV1, BTBD19, NEGR1, S100A16, GIPR, PTGS1, ANXA1, PDGFRB, NUDT12, CYP26B1, PAQR6, MAP1A, LCK, AHCY, ZNF141, INHBA, FAM20C, FZD1, PTAFR, SECTM1, SCARA3, CHN1, EFEMP2, CTIF, WDFY4, RGS2, PIK3CD, DNM1, TMEM45A, PM20D2, THBS1, ECM2, SLC27A3, GGCT, GNG7, RAB32, PEAR1, KANK2, LY86, PUS7, APOC1, ATP2B4, BNIP3L, CX3CL1, RGS19, ENPP2, FTCDNL1, CTHRC1, SLAMF7, TCF7, MOCS3, PDE2A, ST6GALNAC2, INKA2, CCL2, ABI3, SASH3, CXCL8, GPALPP1, TP53RK, C3orf80, NTM, GBP1, MS4A6A, PLCB2, HECW2, GADD45B, SAMD13, ADAMTS12, PCSK5, IGFBP5, JAM2, HCK, PPP1R14D, CHST3, LMO4, ANK2, NTNG2, ZNF264, CNRIP1, F3, NIBAN1, EIF2S2, ALOX5, SIDT2, FXYD6, KLF12, PRRX1, RAB34, RNF144B, TAGLN, MYLK, DCN, ATOSB, SSPN, BEGAIN, CFP, COMMD7, SPART, LOX, SV2A, MSR1, MSN, EPB41L4B, FAM78B, GREM1, SAMD4A, CD2, GPR176, GGT5, ATP8B2, CLCF1, FHL1, AIFM3, PDLIM4, MT1G, NRP1, KLK10, A4GALT, KCNC3, CHI3L1, SPARCL1, ZBTB7C, DGAT2, PILRA, APOL2, DYSF, COL6A1, CPXM2, SLC11A1, SARDH, SMARCA1, DAPK2, ZNF469, OLFM2, RIMKLB, THBS4, CHPF, CITED2, TEX30, GPSM3, ADAM28, MYH10, EFNA5, TIE1, MPDZ, PLXNC1, ST6GALNAC6, S1PR3, CTSB, SNED1, ZBP1, LDOC1, KCTD12, CXCR4, MMP25, IRF4, NOVA2, MMP9, SYTL3, ALDH4A1, PIK3AP1, CYTH4, CD96, MAMDC4, CNTNAP1, PHOSPHO2, ITGA3, PLEC, RFTN1, PROSER1, FAM174B, SOX17, PLAUR, SETBP1, AK4, APOBEC3G, ETS1, PYGL, MEGF6, LTBP4, NPR2, MTTP, RET, RBL1, ATP1A3, GABBR1, RBPMS2, CXCL16, C8orf33, PODNL1, VSIR, NFATC1, PLEKHO2, MEIS3, ABTB1, PKD2, ADGRE2, IL7R, CD3E, NFAM1, RAB3IL1, COL4A2, CD93, CTSL, CHRD, THEMIS2, PLAT, CYTIP, NLRP3, NRROS, OSM, FGGY, MYRF, CADM1, CBR3, HOXD8, EBF1, S100A13, AIF1, PRSS23, GPC6, LAPTM4B, BASP1, VAMP1, GLI1, HS3ST3B1, SLFN11, PIGU, EMILIN2, HENMT1, PRX, MCC, CEP170, IRF9, SELPLG, HSDL2, COL1A1, ADAMTS7, IL1B, ARMH1, SEMA6C, TNS2, ADAMTS10, TWSG1, SEMA7A, BCL11A, CACNA1H, TAFA5, HEG1, CRYAB, FAM229B, GUCY1A1, MLH1, LY6E, LOXL1, STARD8, MACC1, DOK3, CALD1, BST2, CARD9, LRIF1, SPON2, OAS3, LYZ, PANK1, CD14, ICAM1, PHLDB2, SERPINB5, SPACA6, LYL1, ARHGAP30, EIF3E, TNFAIP2, GPNMB, RGS16, DNAH14, APLNR, SLC4A4, ST3GAL1, CHST6, APOE, HSPA2, MAFB, PDGFB, CD37, CSE1L, FGFR1, CLEC11A, NUMBL, FAM217B, PPM1K, CEACAM5, PLPP7, CD33, TLR5, LGI2, RAB3A, MMP11, CPQ, CCL5, SLC1A3, FBLN1, RAPGEF3, TSHZ3, CAMK4, MPEG1, FAM149A, FBLN7, IFITM10, SMARCD3, PALMD, ST3GAL4, STAT4, DLG4, JCAD, UBD, NOX1, CSF1, FGFR2, GYG2, TYMP, AGAP2, IFI44L, TNFRSF8, FLT4, CFH, TTYH2, PCDH17, COL4A1, P4HA3, PLLP, BIRC3, CD74, ANOS1, DENND6B, LAYN, PRDM8, ITGAM, PTPRO, E2F5, CARD11, PPP1R12B, STAT2, SGIP1, TCN2, CYB5D2, ALPK2, TRIM7, GRAP2, SSUH2, HMOX1, NCF1, INMT, SOBP, COL6A2, CTSV, SELENOM, KRT20, UBTD1, TMEM91, ITGA4, PLAU, TRANK1, ABCC2, FNDC1, SLC41A1, ZBTB47, APOLD1, SYT8, GUCY1B1, PALM, ACE2, GAS2L3, CHST7, CKB, DBN1, DYRK3, VSIG2, UTP23, TPSAB1, RIPOR2, ZMYND15, MAPK11, CRAT, ETV4, TGFB1I1, SELENBP1, SLAMF6, BMP1, FBXL7, ZNF736, GNA15, WNK4, ABCA7, CHN2, CXCL10, CSPG4, RIDA, CSF1R, CIMAP1B, GFPT2, IFIT1, PIK3R5, TLE4, SLC2A10, CST7, DUOX1, SULT1B1, CORIN, RTL8B, LTB, RSAD2, CLIP3, FAM78A, SLC37A2, CLEC14A, CBFA2T3, BCL6, PREX2, PHLDB1, P3H3, C3orf18, GGT7, PSPH, FMOD, MUC12, LRATD1, FERMT3, NNMT, CHST15, TMEM106A, TFAP2A, PLCB4, GNB5, MT1E, PLK2, TNS1, SPON1, TREM1, MAF, DPYSL2, IFFO1, MAP4K1, VIL1, SHROOM4, PLD3, PSD, SLC22A17, ACP5, JCHAIN, GAREM2, GNAO1, TOX2, SCN4B, TIPE2, MYOF, PRR15, CCDC69, GLI2, TRIB2, LHFPL6, TATDN1, DKK3, PLEKHG2, OLFML1, SLC39A5, FBLN2, COL5A3, WDR54, OASL, THBS3, KCTD1, SHLD1, ABCB1, TIGIT, TSPAN18, SPOCK2, ARHGAP24, SATB2, L1CAM, NATD1, SKA3, RYR2, PPP1R18, PIWIL2, SEMA3C, FZD4, LILRA5, LAT2, GNB4, AEBP1, TIMP3, PRELID3B, GBP2, COL6A3, SIGLEC1, NPR1, SPN, ZEB2, ZNF521, CCN2, ARNT2, TRIB3, FMNL1, SPHK1, ESD, OSCAR, RND1, ESPN, SORCS2, CDH11, SUSD2, ASB9, ARHGAP31, CFAP263, FAP, ITM2A, PLPPR2, PPP1R16B, CPNE5, GPR146, DNALI1, ADM, SNAI3, ARSL, CCDC8, KLF2, TMPRSS3, KCNMB1, DIP2C, P2RY8, SPAG1, SYT7, GPX8, ARL4C, LILRB2, TOR4A, P2RY6, GAS7, SPRED3, CD8A, ENPP5, PARP14, B3GNT7, LAMA5, PER1, SHISA4, VEGFC, ITGA10, TSPAN6, IGSF6

Column: DataSheet_3.xlsx-Table_S4-Unnamed_3
Caption: above metabolic genes had significant risks on survival of patients in training set ( **Table S1**)  Click here for additional data file
Genes (1979): MXRA8, IL1R2, MSN, ACP3, BGN, VSTM4, GLI3, WTIP, KCNJ8, RAB7B, LYL1, PTPN14, EGFL8, CYP27A1, STAB1, HMGCS1, ME1, LARP6, CLMP, CPLX1, GSDMB, G0S2, GGT6, VAMP1, PSTPIP1, MATCAP1, ETFDH, SNRPN, HEG1, NAB2, CRYBG1, NOTCH4, MCC, DTNA, TLCD5, COQ3, SHISA4, GSR, FBXL16, ZNF469, KIF11, ADAMTS12, RTL8C, STXBP6, DNAI4, GYPC, SYNDIG1, RUNX1T1, TXNDC16, SLC40A1, MAPK15, KCTD9, OBSCN, TPST1, MEIS3, CARMIL2, APCDD1, SDCBP, SERPINF1, FOXA1, PRKAA1, IL4I1, NXN, AKAP5, SERPINE1, SUCLG2, SPHK1, PKN2, OLFM4, EGFL7, SRP9, DBF4, FLYWCH1, RBP4, ZNF736, FAM78A, MYO5A, CXCL12, CRTC1, ANOS1, COL4A1, KRT17, SFR1, TBKBP1, TSPAN8, RIMKLB, GPR176, SPTBN2, NR5A2, PRDM16, LTBP1, S100A2, PPP1R3F, FZD8, TRPV4, PDE1B, CDKN2A, UGP2, LACTB2, RETREG1, LRRC15, ZFTRAF1, FGD5, COL5A2, CES1, CYP26B1, CSMD2, C1QTNF1, SYNE3, SCART1, STARD3, MCOLN1, CRLF1, TPM2, ZNF880, RHBDL2, GSKIP, SVIL, OBSL1, NIBAN1, TREM2, PLEKHO1, SRRM3, MAP1A, PHLDA3, COX7A1, MGP, FOXQ1, ZNF517, ACE2, LIN7C, SMC4, SH3TC1, HDGFL3, TMEM135, MZT1, MNMIP1, GNAI2, CCDC9B, ZC3H12C, ADAMTS1, PRRT2, PAFAH2, GDA, XAF1, EIF2S1, TNS1, LDLRAD2, FAM219A, STX1A, KCNJ14, VSIG4, IGF2, ABCE1, PIK3R5, TSPAN4, FLI1, RAB3IL1, LATS2, ESCO2, TMEM176B, SPON2, ADGRB2, HSPB7, CES4A, GNB3, MYH10, D2HGDH, COL5A1, CAST, TMEM74B, PGM2, CD79B, LRR1, SGCE, CELSR3, NAA15, LMOD1, SPATA18, TRO, ROR2, VGF, TMED2, EML3, ACP5, IGFBP3, CATSPERB, PLXNA3, BRIP1, ZBP1, CMKLR1, PGGHG, CNIH1, TSPAN13, ACAP1, CMTM3, TDP2, ALPK3, MEX3B, MFSD2A, FOXP3, EBI3, ADGRA2, MPZ, CSPG4, CERS4, CLU, PKN1, PROCA1, HDAC10, HEY2, CCL20, BTBD19, DCPH1, GLMN, MBIP, CD34, FAXDC2, NDC1, FAM162A, PLTP, DYSF, GSDME, EHD3, BBS1, UNKL, BCAS1, PPARGC1A, SMIM31, TNS2, ACCS, GK, CLTCL1, CPXM2, DUOX2, IFI44L, AQP1, KDELR3, CADM4, FCHO2, LAPTM5, SACK1B, CES3, NNMT, SLC35A3, ZBTB46, ATP11A, NXPH3, ADAM12, HSPG2, RAB31, CTSK, SLAMF8, NPEPL1, ACADSB, GOLT1B, SLC39A8, TIMP1, NDUFA5, AREG, SGIP1, LCAT, LRATD1, TNC, PDLIM7, PHKG1, NOSTRIN, CNOT7, LARP1B, COL8A1, LAMA5, SEMA3G, CTSZ, PRAF2, LRRC56, CENPQ, AK6, GPR68, SLC10A7, GEM, RUNX3, UBXN8, MSRB3, FOXC1, CHRNA10, ZNF304, HSD17B12, WDR36, TMED5, SHANK3, IFFO1, COL5A3, B4GALNT1, TUBA1A, SLC25A24, ARNT2, TUBGCP6, ALDH1A3, PRR16, CLCN7, KIAA1614, EHHADH, LAMA4, ARFIP1, FEZ1, DCN, BMP1, CHRD, CXCL1, LRMDA, FAR1, IRF9, CALHM5, VWF, CD163, IFITM10, SLC9A2, HOXB4, NOTCH3, CNRIP1, PROM2, CD7, ZNF337, CHMP2B, ADCY1, CRABP2, DUOX1, ZNF521, FERMT2, SCAMP1, PALMD, PRDX3, ADH6, SHE, LGI2, TAF1C, CDS1, LIPE, PI4K2B, PSMA2, WHRN, LINGO1, SERPINH1, EGLN3, RBMS1, RASGRP2, SH2D3C, BICC1, FST, RET, KIF15, SYNGR1, FCGBP, DCHS1, LAYN, P2RY1, S100P, DNMT3A, CDIP1, PARM1, ADAMTSL4, HSDL2, TCEA2, AGR2, ADAMTS10, RPL22L1, RSKR, IL16, C19orf44, XDH, AMIGO2, NPM1, ADAM8, BCORL1, FERMT3, GBP3, KCNMA1, PHLDB1, PLA2G4C, COL7A1, MAFK, CAPZA1, SLC25A40, BMERB1, FGD2, GALNT7, LIMA1, CHAC2, ZWILCH, ABTB1, MAPK10, STRA6, GPR132, TAL1, SLC1A1, NTM, ALOX12, C5AR2, FRS3, MLXIPL, SLC26A1, INMT, ELOVL6, FGF1, LRRN4CL, CSAD, TMEM86A, COPZ2, MFGE8, COL15A1, OLFM1, PARVG, PHLDB2, MRPS35, EFS, SMOC2, MUC1, SLC24A3, CSF1R, MPDZ, ALG6, CALD1, DNAAF9, ADAMTS13, GGT7, USHBP1, DCK, CACNA1H, LCN2, NLRP1, EIF4E, PXMP2, EMILIN1, LAMB2, ATP8B1, FBLN1, ZNF503, NKD2, ZNF646, SERPINB1, KANK2, ESPN, ABCD1, SYNE1, ZNF568, GIPC3, GGH, FRMD4A, NRIP2, CDH11, GCNT3, MMP19, PGBD5, CTBS, FBXO17, DEPP1, ITGAX, LGALS1, MIB2, TBC1D9, FBXL7, ZSWIM8, INAFM1, GABBR1, TNFRSF8, DNAJB5, ADAMTS2, RARRES2, NT5DC1, NLGN3, MYLK, PLA2G4A, BRIX1, A1CF, NFATC1, FPGT, NRSN2, TC2N, ELN, LY6E, APOC1, DNAH17, EBF4, RHOJ, RASSF4, PTK7, GPRASP1, AHCYL2, TBCA, GPC2, OLFML2A, CAVIN3, FAM107A, OSCAR, SLC23A3, DTWD2, ANKRD13D, MYO18A, CERCAM, UGT8, UGDH, FAM81A, GGT5, UBAP1L, DDR2, TBC1D10C, RMI1, PRLR, ARHGAP30, STARD4, HSF4, SLC9A9, C4orf46, CHST15, BAMBI, GMNN, PRKACB, IL10RA, CCL18, TPD52, EIF1AX, TTLL3, FLNA, IDUA, BCO1, CHST11, ITGB3, COL1A2, TNK2, DDAH2, PKDCC, ECT2, ROBO3, IGFBP4, IQGAP2, RNF125, KRT15, COL6A2, INHBA, GIPC2, CACNB1, GUCY1A1, LRRC19, GPX3, TPMT, SYNPO2, CRYM, LMCD1, WASF3, PALM, STAG3, TMEM255B, LTBP2, TIMP2, ZGPAT, SELENOF, ITGB2, PHYHD1, ZNF775, LRP3, P4HA3, LSM3, NOTCH1, VCAN, NOVA2, PANK3, CEP55, LUM, RPF1, ARHGAP45, SAMD13, APBB1, LOX, NUDT12, ANKRD65, PCNP, CUL9, SKA1, COL14A1, PHF1, ARHGAP22, COL27A1, DES, GABRE, NIPSNAP2, PGGT1B, LRP1, MYO7A, AMOTL2, CPT1C, ARMC1, TUBB6, CLEC14A, CLIP3, IDI1, IFI30, ARHGEF17, FGFR1, CCNE2, EFEMP1, F3, RRM2B, MMP14, AFAP1L1, EHBP1L1, ATP8B3, PLS1, PCNX2, GRB7, RSAD2, KIAA1755, SIPA1, SYDE1, PODNL1, FCHO1, LTB4R, CTSL, KCNMB1, BTNL8, ARHGEF15, SCX, FOLR2, SPINK1, BCL6, WBP1, PDLIM4, STARD8, ST6GALNAC1, HIP1, CAVIN2, LDB1, PARP10, TSPAN9, CSF3R, ADGRG3, FLNC, DOCK6, CPNE1, MOCS1, SCRN1, SEC31B, DNA2, IGFBP7, ZNF134, CDH5, BEX4, CD24, NDN, CHST3, HVCN1, MYL9, AP5Z1, SCOC, SLC29A4, SSX2IP, TMEM119, N4BP3, ACHE, PPA2, COL8A2, KIF12, TLE2, CTHRC1, SIRPB2, COL4A2, BOC, PAPLN, HMGCR, CCDC68, PDE2A, YPEL3, FAP, LILRB4, NFASC, BCAM, DZIP1L, KITLG, JPH2, ABCA3, SLC12A2, MSMO1, PACSIN3, SQLE, RCN3, EVC2, WFS1, ANXA6, ULK1, MYH11, OR2I1, EFNB3, SRPX, ANO1, TACSTD2, PLAC8, MX1, USP53, RFLNB, LGR4, PRICKLE2, MAPK6, PPL, EXPH5, APLP1, SKP2, PLAAT3, MAPK11, ADAMTSL1, SEMA7A, GPR160, C1S, TCF21, IL21R, NISCH, HGD, STX19, ABI3, NEXN, ARHGAP4, CCL28, CDC42SE2, P2RY8, BCL2L15, MAPKBP1, TMEM91, ADAMTS4, ENO2, ARL5B, BMP6, ZNF385A, NRP2, KLF4, GNAO1, LY6G5B, CACNA2D4, SLC2A3, MRPL42, ACACB, CAND2, CCDC8, SNAI1, CA2, CNTNAP1, MOXD1, LYVE1, PDLIM3, CD37, F2RL1, PDZRN3, KLHL5, GDPD5, GTF2A2, CCR5, CELSR1, DTNB, HSD17B14, ADD3, VASH1, CD14, SLC2A6, KCNAB2, MRAS, POC1B, ATAD3C, CHFR, CLDN2, PPP1R14D, C1QC, HIC1, HMMR, NPIPB5, FBXL22, CPE, ADCY4, MFAP4, ZNF135, SAMD4A, FSTL1, FBLN2, LGALS3, TMEM171, ACTA2, GLI2, PLK4, PNPLA7, PODN, SPAG16, MPP1, B3GALT5, MAPK8IP3, ATP1B1, FFAR4, ARHGAP23, GMFB, JAM2, TCF7L1, CTIF, PPM1M, TRAF1, ZNF335, MCAM, CCNG1, TRIP6, LRRCC1, ABLIM3, MCF2L, DAAM2, ABCC2, GAMT, ZNF71, GSTCD, UBE2V2, SLC15A3, CHEK1, TNRC18, SNED1, ASPH, S1PR3, PIK3R6, NTN1, CALHM2, ARAP3, AGAP6, RRAD, SYNM, SYNPO, HSPA1A, CRMP1, TEK, PLXDC1, AZIN2, ARHGEF25, KLHL17, EIF5AL1, ZNF671, MN1, GUCY1B1, AOC3, MACIR, MEGF6, EVC, ADAM33, ERI1, PLEKHO2, ALPL, LCORL, AGMAT, THEMIS2, DEPDC1, SIRPA, DOK3, HSPA12A, FUT4, MAMDC4, SCARF2, C14orf132, RAB34, SGO1, DECR1, SORBS1, FAM3D, FBXL2, FSTL3, SMPDL3A, PLPPR2, FADS3, ZNF549, DDIAS, SLC13A4, PTGDS, CXCL2, BBS5, WDR27, CDKN1C, NEIL1, RENBP, PPP1R1B, FXYD6, ADCY5, PCED1B, SKA2, HSPA4L, CHST12, GAS7, CCNB1, GLCE, TMEM25, SLC26A3, C3orf80, NDUFB5, POPDC2, ACADM, FAM193B, PCDH12, FRMD6, SLC39A13, WWTR1, TECPR1, OLFM2, BCKDHB, USP35, STARD9, RTL8B, C9orf152, CEACAM7, ARL14, HAUS1, NBPF15, CCNC, VSTM5, CCDC106, LRCH4, CGNL1, GJA4, ADARB1, FYN, NRAS, TNFAIP2, HAPLN3, CCN2, UCKL1, TMEM123, SGCD, CSF2RA, GOLGA8B, MIER3, PBXIP1, C17orf107, HOMER3, TFRC, NOX1, SDHD, DDAH1, BEST1, POSTN, DNALI1, IPMK, OLFML2B, RUNX2, SPTBN5, NCAPG, AKT3, MMRN2, DAPK3, KLF2, CFP, ZNF528, CARD9, LPIN3, ADAMTS14, CEACAM19, ETNK1, FN1, DNM3, SLC16A1, GPC6, XK, KIF7, TSPYL5, PAICS, POLR3G, FUZ, MRPL1, COL16A1, MOB3B, PSD, FAM78B, CLDN12, EXOC6, ENO3, ARAP1, FBLN7, SLC22A17, BASP1, PRELID2, RAMP1, ADAM9, COL3A1, ITGAL, LIN9, HSPB1, BRSK1, KMT2D, PLCG2, NINL, TBX2, CCN1, RNF207, PAMR1, ACKR3, MED12, ADGRL2, COL18A1, ELFN1, CRYAB, AKR7A3, CPQ, SUGCT, ADAMTSL2, CBX7, ZNF331, FZD2, IRAG1, ANKRD40CL, PDLIM2, PIK3CD, KMT2B, CBLN3, ZNF154, PMEPA1, SEPTIN3, LENG8, CAPS, MPP7, TSPYL2, LMF1, AHNAK2, SRPX2, MXRA7, NDC80, INHBB, NDOR1, BMF, PDGFB, CNTN4, MMP24, EVA1B, NOS3, VAT1, GMDS, PHACTR1, OLFML1, USP11, USP20, CLDN5, GPC1, SULF1, PDGFC, LDOC1, DNAH1, DTD2, ZNF618, ARMCX2, RNF183, SIGLEC1, BMP2, ARHGAP11A, ANKRD6, FAM234B, TRIQK, SUSD3, VPS26A, SPP1, EFEMP2, TMEM200B, EHD2, PLAT, COL13A1, FDFT1, ERO1A, ARL11, RPS3A, ZBTB47, CRIP2, CARMIL3, ZFP41, AMT, SERPINF2, RBPMS2, MX2, SRFBP1, ATP5PF, MAP3K10, SEMA6C, IL11RA, SAXO4, LILRB5, CNN1, RFTN1, RIPOR1, DIPK2B, ANKDD1A, FGF13, ITGA10, APOE, MEIS2, CD40, ZNF862, SLC11A1, TSPOAP1, FBXO2, A2M, MYO1G, GALNT8, DCLK2, ATP10A, PRPF6, LILRB1, REC8, MXRA5, CDK1, PLAC9, RHOV, ALDOB, GPNMB, HHLA2, TACR2, NPR1, ISLR, GPR4, MRPL50, FNBP1, DCUN1D1, KLHL6, DNASE1, CLEC11A, SLC3A1, PTPRM, PLEKHB1, ANGPTL4, RARA, RAPGEF3, DIPK1B, MAOB, CYP2J2, ACTG2, TRPC1, LAMA2, SMARCA1, SLC7A11, BST2, DEPDC1B, ITIH5, CAPZA2, ATP8B2, FGFBP1, FIBIN, PLPP7, RTL8A, AMDHD2, MTUS1, ANTXR1, UBE2E2, ASGR1, PACS1, TNFRSF25, MYEF2, FBXO5, ALPK2, TRIM36, GAS2L3, SCARF1, TRPS1, PCDH7, MAP4K1, ADGRG6, IGSF9B, CASP1, TMEM150C, WDR83, DBN1, CD109, FMOD, PHGR1, GPR153, VSIG2, KIF26A, TYMS, SPA17, SHISA2, PLCH2, CRISPLD2, PLXNB1, PTP4A1, ZNF467, ORAI2, SYP, SLC43A3, PGM5, ARSL, MAF, CKAP2L, LYPLA1, ADAMTS7, MRC2, PKIB, GNPNAT1, CCN4, SCN1B, LTBP3, TAMALIN, PPP1R18, HDAC5, LAIR1, ARHGAP9, PDE4C, NID1, TCEAL3, BAHCC1, ARL4D, NECTIN3, YES1, SLC4A3, C1R, PPP2R2A, CDH17, HSD17B11, NUP54, PILRA, SMO, TWF1, B3GALT9, CCL15, DLG4, SPON1, GAS1, RYR2, ANKRD22, TYROBP, IL3RA, SELPLG, CATSPERH, MYOM1, FILIP1, SASS6, SPI1, HMCN1, VAV1, SLC37A2, FAM13A, GLIS2, MPZL2, GREM1, ANK2, UCHL1, ITGA9, TUBG2, CAVIN1, DYRK1B, NPTXR, IL18, CHI3L1, HADH, SEMA6B, DACT1, PTPRU, PXDC1, VEGFB, NUF2, PPP4R2, SETBP1, TMEM236, TPSAB1, IGFBP6, SLC6A6, SPARCL1, PDCD10, CMPK1, NPTX2, RASL12, TNFSF4, MISO1, CDK14, CKMT1B, EVL, AEBP1, FHL1, TM9SF3, WDFY4, TTC7B, CCDC136, ADTRP, PSAT1, EGR2, NKD1, TLN1, PLPPR4, GPAT3, KATNBL1, CD33, ARL6IP1, NUAK1, MSLN, CDC7, USP1, HIGD1A, AGL, MAP1B, DIP2C, LRIG1, TNFSF12, RASIP1, KCNH2, SNX15, CENPA, LRRC40, SGO2, AP5M1, CDK20, IGFBP5, HYAL1, SV2A, MAPK12, DKK3, PDGFRB, SMIM14, PER1, KLHL3, OLFML3, LARGE2, GPA33, TSNARE1, SGMS2, SCN4B, FEM1C, ARFGAP1, PEAR1, FGD1, NLGN2, TBXA2R, WWC2, RAI2, BAIAP2, MAD2L1, FCHSD1, DNAAF11, TAFA5, FJX1, LHFPL6, MAP3K12, GAA, APC2, AKAP7, CLSTN3, HNF4G, PLA2G2A, MAP3K3, NCS1, COL6A1, DENND6B, LTBP4, CHST7, SLC35G1, P2RY6, HTRA3, IFIT1, SPEG, SLIT3, SYT11, GNG12, RTN1, FNDC1, AKAP19, MEIS1, THBS2, NAMPT, MEP1A, ADCY7, ADGRD1, CLCF1, ARHGEF4, WDR76, ASPHD1, JAK3, GAREM2, WNT9A, CDC6, DPYSL3, CD2AP, FGFRL1, NFATC4, BTC, UNC5B, MRPL39, ASRGL1, SLC25A42, COL11A1, RILPL1, THBS3, TTYH2, TOM1L1, UBTD1, SERPING1, CENPK, WASHC1, B3GNT5, RTN2, TLCD4, DOCK2, SMC2, LSP1, RBP5, ZNF362, TAGLN, LYPD3, KLF7, KYAT3, CALCOCO1, CORIN, HDAC9, DHFR, LYNX1, THBS4, SLC1A3, TGFB1I1, GBGT1, GFPT2, C1QTNF6, CEP70, EML1, FAS, EBF1, NEURL4, ECM2, MC1R, RHBDF1, PCED1A, MAN1C1, CSF1, FREM1, VIM, SRPK1, ETFRF1, RRAGD, NCF1, PCDHGC3, STS, NATD1, CORO1A, SERPINA1, SVEP1, LZTS1, TMCC2, BTNL3, ZNF345, C2CD4A, ITGA5, CASP6, RNF186, HSPB6, IFI6, CNPY4, ATP1A3, FBXO10, C1QA, MEGF8, RGS19, PBK, CAAP1, PRELP, PAQR5, SPARC, STYK1, LIMS2, NES, ZNF423, ICAM1, ARHGEF1, SRCIN1, TSPAN18, TRMT10C, TYMP, TMEM68, RPS6KA5, LHX6, ANKRD33B, MUC2, ELOVL7, CTSF, GNG7, CHRNA5, PTGIS, PTPRS, MYO1F, ELMOD2, KCNE4, ME2, TIE1, MTCL2, ERI2, KIF26B, CCDC78, PAQR6, ALDH1L2, KATNAL1, CYTH4, KLK1, ZNF347, FBN1, LGI4, GJA5, FGR, SIAE, GRIP2, ATG4C, GLT8D2, SPACA6, HSD17B4, MMP9, ARL4C, TNFRSF11A, EMP3, BCAS4, PRKD1, SH3RF3, KIF18A, SPOCK2, SDK1, DNHD1, GNAZ, CD55, SLCO3A1, MATK, ACSM3, COMMD10, CYB5R4, SGSM2, KRCC1, STK26, KLHL35, BCL10, PLEKHG5, TBX19, SMTN, FANCM, SARDH, ACE, RUSC2, CACNA1C, DDC, ABHD3, SH3BGRL2, SPOCD1, GPRC5B, STMN3, TSHZ3, XAB2, TMEM144, LYSMD3, RTKN2, PLEKHA4, PLCB2, FSCN1, AGPAT5, DOK2, LBX2, ATP2A1, HDAC7, APBB3, MAL2, LOXL4, SLC4A4, NUSAP1, KIRREL1, FMNL1, RAD51AP1, RBM38, MCU, BRI3BP, OMA1, PKD1, ENTPD5, PDZD2, LRRC66, RNF217, SIRAL1, GPR161, DNAJB14, MDGA1, DMPK, PXDN, HSPB8, RTL5, SLC4A11, C4BPB, ERG, LZTS2, PPP1R14A, MMP2, GABPA, KRT20, SEPTIN5, ASPN, LZIC, MND1, FBLN5, ITGAM, C4orf33, PAPSS2, APLNR, SMOX, PRX, LBH, CROCC, VANGL2, PRPF40B, ZCCHC24, KBTBD11, NBPF14, VAMP5, GSTM2, PHLDB3, SULT1B1, C2orf72, NDRG4, MMP11, COL9A3, STK36, F13A1, PLCG1, CCNA2, THSD1, AMD1, F2RL3, PAPPA, CADM1, COQ2, RBMS3, ARID3A, HIBCH, SLC49A3, HOXD9, RHPN1, GALNT1, TGFB3, APBA2, CCDC40, LSAMP, VASN, RHOBTB3, DTX1, TGFB1, LRRC8B, HPGD, MFAP2, MAOA, ELAPOR1, PKP1, LOXL3, PLEC, COL1A1, RAMP2, SFRP4, PLGRKT, AMOTL1, FRRS1, SSC5D, RPL9, ZSWIM9, ZNF579, PNPLA6, FES, MDFI, GOLGA7B, MTFR1, SELENOP, TSPAN11, CNIH3, MGST2, ADAM19, IRF7, THAP5, FAM110D, GLO1, PREX1, SFMBT2, CTNNAL1, TMEM86B, CDKN3, DTX3, RNF138, FADS2, PKD2, GADD45B, FABP1, SYNGAP1, CFD, SORCS2, SBK1, TIMP3, SLC35A1, STMN1, ABHD8, BCL6B, GPR146, NCOR2, SHC2, TRMT10A, ARMCX4, NRROS, ZSWIM4, ZFTA, NTNG2, CEP250, PCDHGB7, SIN3B, C3, TWIST1, NR3C2, SLC27A2, LASP1NB, HOPX, MRNIP, RWDD4, ABCA7, SCUBE2, AQP7, CENPE, RGMA, PCOLCE, NR2F1, ZNF358, TCEA1, LRRC32, CRYZ, CYP4X1, FAM110B, AGER, ISG15, PLXND1, TMEM176A, LOC400499, MPC2, TUBB3, SELENOM, TMPO, NCKAP1L, CYGB, MAPK8IP1, HK3, L3MBTL1, KCTD7, COX18, PLXDC2, RAB37, ETNK2, KCTD15, FLRT2, L1CAM, MZF1, CD99L2, CEP20, CD248, SC5D, APBB1IP, SULF2, JAG2, FNDC4, MSC, ABCB6, SLC35D1, NDUFAF4, ATG9B, ZSCAN18, FBXO32, GPSM1, NUMBL, DACT3, YJEFN3, WDR81, C11orf96, TRPV2, CPXM1, COL12A1, SLC26A11, ATP5PB, RBBP8, NAT1, SLC41A2, LIMD2, PABPC1L, CMBL, MLLT11, KIF3C, VEGFC, ABCD3, GPRIN3, ZNF316, POLE2, ARID5A, TRUB1, PDK1, GIPR, SLC27A1, COL6A3, FHL3, PTGER3, HHIPL1, LOXL1, TNFRSF18, FAT4, NAALADL1, CCDC102A, GALNT3, CX3CL1, IL33, C5AR1, ZNF853, MRGPRF, THY1, AKAP12, IGDCC4, KGD4, ITGA7, ANGPTL2, COMMD8, LRG1, TMEM204, HLX, WAS, FLT4, NCKAP5L, ARL10, TAF13, STON1, HTRA1, CPNE7, IL1B, KCNN3, RSL24D1, KLF12, CIP2A, ARMH1, HEYL, COXFA4L3, ASB16, POU2F2, NOS2, C1QB, LIPF, ZEB1, CXCL8, PAQR8, MECOM, TIPIN, SULT1C2, DENND1B, ENG, GPX7, ARHGAP6, PGCKA1, IL18BP, TSPAN1, ETFA, JAM3, SUB1, FBXO44, NEIL3, LMO2, DNM1, CXCR3, L2HGDH, TMEM132A, FSD1, S1PR4, P3H3, ZNF707, SCP2, NDUFV2, PLVAP, RRM2, PILRB, ZNF532, JCAD, BLNK, ACSS3, PARPBP, NIPAL1, CENPU, KIFC3, LGALS4, TMED7, WNT5B, PAQR3, LAT2, CARD11, CIAO2A, ZBTB7C, RASA3, SLC12A4, RASAL3, KLHDC8B, CCDC80, ENGASE, SCAMP5, FAM167B, MIER1, WWC3, CFH, ATP8A1, A4GALT, SAMD5, SCARA3, SMARCD3, VRK1, MFNG, FAR2, TGM2, PRR36, MGST1, OSMR, GAB3, STRADB, LAMB3, KNL1, NPR2, FMNL3, SPRED3, SOX17, CDCA2, HMCN2, GIGYF1, HELZ2, POF1B, ITGB3BP, AK7, TTK, PLEKHG2, CBX6, ZNF606, TTC33, KCND1, OGFR, PDZD7, LOXL2, DLGAP5, G2E3, SUSD2, GIMAP8, C3orf18, FAM20C, TNXB, NAV1, LILRB2, IMPA1, LTB, FAM20A, GLI1, FKBP10, DIO2, NID2, CST7, SPOCK1, PRDM11, TCIM, BMP8A, JCHAIN, MYO9B, ADRA2C, TENM4, TMX1, CYCS, CHPF, THBS1, GPR173, DENND2C, KCNC3, MAFB, ZAP70, ZBTB12, YEATS4, CXCL3, SEMA4C, PCLAF, ANKS3, TTC28, HOOK1, ZEB2, PRRX1, LRRC25, ITGA11, SMIM15, EFHD1, AXL, NEGR1, DZIP1, PTGIR, PIEZO2, SLC30A9
